Source: Rummagene, which extracts columns of genes from supplementary tables. Genes are given as human symbols even where the study used another organism, and not in the table's order.

Genes (5): IFI44, IFI44L, IFIT1, MX1, RSAD2
Column: uxae085.nxml-Table_3-Unnamed_0

Paper: PMC11557144
